Gene lists read by software from the paper's tables and supplementary files (Rummagene). Names were converted to human gene symbols, whatever the organism studied; row order is not kept.

Genes (7): SLFN12 FAM53A NRP2 VPS26C NPHP1 FAM156A TUBGCP5
Column: Suppl_TableS1.xlsx-Sheet_1-Unnamed_14; Suppl_TableS1.xlsx-Sheet_1-Unnamed_15
Caption: differences. We found 10 significantly DMRs and genes associated with cumulative blast (Fig. 2A; **Supplementary Table S1**)  Supplemental data

Paper: PMC7232647
